Paper: PMC12864041
Source: Rummagene, which extracts columns of genes from supplementary tables. Genes are given as human symbols even where the study used another organism, and not in the table's order.

Column: 44355_2026_Article_54.nxml-Table_1-Cytokine_or_chemokine
Genes (9): CCL2, CCL20, CCL7, CXCL1, CXCL5, CXCL8, IL17C, IL18, MIF
